Paper: PMC6742600 (part 2 of 2)
Source: Rummagene, which extracts columns of genes from supplementary tables. Genes are given as human symbols even where the study used another organism, and not in the table's order.

Column: mmc3.xlsx-Mesodermal_S1_EBs_d5-Unnamed_4
Caption: cluster based on the expression of key marker genes (adjusted p value < 0.05) (**Table S3**)  Table S3. scRNA-Seq Marker List for EBs d2, Related to Figure 4
Genes (251): ABLIM1 ACAT2 ACTC1 ADI1 AGL ALDH2 ALDH6A1 ALDH7A1 ALPK2 ANGPT2 ANXA5 APEX1 APLF APOBEC3C APOBEC3G ATP2B1 BAMBI BLVRA BMP4 BMP5 BMPER BORA CA14 CADM1 CALB2 CALM2 CALM3 CAP2 CAPG CCBE1 CCDC138 CCDC152 CCDC34 CCNB1 CDH11 CDH2 CDH3 CDH6 CDX2 CENPH CFC1 CLNS1A CMTM7 CNTNAP2 COBLL1 COX11 COXFA4 CRABP2 CREG1 CTSV CXADR CYB5A CYB5D1 CYP27A1 DLK1 DNAH2 DNAJC15 DSG2 DSP DSTN DYNC1I1 EBP EML4 EMP2 EXT2 EXTL2 FABP5 FAM89A FANCL FGF19 FKBP3 FN1 FOXH1 FREM1 FRZB FST FTH1 FUT8 FXYD6 FZD7 GATA6 GCSH GFPT2 GJA1 GLIPR2 GMFB GNG2 GPC3 GPR155 GREB1L GTF3A GUCY1A1 HAND1 HAS2 HHIPL2 HIBADH HMGN2 HMGN3 HNRNPA1 HNRNPDL HOXA1 HOXB2 HOXB6 HTRA1 ID2 IDI1 IFT57 IFT74 ISL1 KRT18 KRT19 KRT8 LEPROTL1 LGI1 LGR4 LGR5 LHFPL2 LIPG LIX1 LRRTM1 LSM5 LYPD6B MAGED1 MAP1B MCOLN3 MDK MEIS2 MEST METAP2 MFAP2 MFAP4 MID1 MLLT11 MPC2 MRS2 MSX2 MT-ATP6 MT-CO2 MT-CO3 MT-ND4 MYL4 N4BP2L1 NAE1 NASP NDUFA6 NHERF1 NME4 NMU NNAT NPC2 NPY NREP ODC1 OTX2 P2RY6 P3H2 PABIR2 PALLD PAMR1 PAPSS1 PAQR8 PCLAF PDGFRA PDK1 PERP PFN2 PGA4 PGA5 PGF PKP2 PLEKHA5 PLP1 PLSCR5 PPP1R3C PRDX2 PRDX6 PRRX1 PRTG PRXL2A PSAT1 PSPC1 PTBP2 PTPN13 RAD50 RANBP1 RBBP4 RBP1 RCN2 RELN RGS13 RGS2 RGS4 RIPOR2 RNASEH2B RND3 RSPO3 SALL1 SALL4 SELENOW SEMA3C SEMA6D SERINC5 SERPINB9 SKP2 SLC38A1 SLC40A1 SLC7A3 SLIT2 SLPI SNAI2 SNRNP25 SNRPD2 SNRPE SOD1 SPAG16 SPARC ST3GAL6 SVEP1 TAF9B TBCK TBX3 TCTN1 TERF2IP TMEM141 TMEM14B TMEM185A TMEM67 TMEM88 TMEM97 TMOD1 TMSB15A TNC TNFRSF19 TNNT1 TOM1L1 TPGS2 TPM1 TSPAN3 TUBB2A UBLCP1 UCP2 UGDH UMAD1 UNC5C URAD WLS WNT5A WNT5B WNT8A ZNF611 ZNF738

Column: mmc3.xlsx-Mesodermal_S2_EBs_d5-Unnamed_4
Caption: cluster based on the expression of key marker genes (adjusted p value < 0.05) (**Table S3**)  Table S3. scRNA-Seq Marker List for EBs d2, Related to Figure 4
Genes (189): ABCA8 ACTA2 ACTC1 ADAMTS1 ADSL AGPAT2 ALCAM ALDH2 ANGPT2 ARF4 ARPC2 ASH2L ATP2B1 AXL B2M BAMBI BLCAP BMPER CA2 CALD1 CALU CAP2 CBLB CCDC80 CCL2 CCT6A CD63 CDH11 CDK6 CGNL1 CHN1 CNN3 COL1A1 COL1A2 COL3A1 COL4A6 COL5A1 COL6A1 COL6A2 COL6A3 COPB2 COPS6 CREG1 CRELD2 CTSB CTSK CTSV CYP27A1 DDX5 DLC1 DNAJB11 DOK4 EBNA1BP2 EFEMP2 EGFL7 EHD3 EIF4EBP1 ENTPD3 ETV2 F2RL1 FBLN1 FBN1 FEN1 FN1 FREM1 FSTL1 FUCA2 GATA6 GINS2 GLA HAND1 HAPLN1 HAT1 HGF HIGD1A HSP90B1 HSPA5 HSPA8 HTR1E ID2 IDI1 IGF2 IGFBP3 ILK ISOC1 ITGA8 ITGB1 ITM2C KCTD12 KDELR2 KDELR3 KDR KLHL4 KRT18 KRT8 LRFN5 LUM MAGED1 MAPK1IP1L MATN2 MCM6 MCM7 MDK MFAP2 MFAP4 MMADHC MMP2 MYL4 NDFIP2 NECAP2 NHERF1 NID2 NOLC1 NRP1 ORC6 P3H1 P4HB PAMR1 PAPSS1 PARVA PCOLCE PDCD6 PDIA4 PDIA6 PFKP PGA4 PITPNB PITX2 PJA2 PLIN2 PLSCR1 PMP22 PNN POSTN PPIB PPIC QDPR RARS1 RBM23 RBM3 RCSD1 RERG RGS1 RGS16 RGS4 RGS5 RSPO2 S100A11 SBDS SCG3 SEC61A1 SERINC3 SIPA1L2 SLC25A17 SLC39A2 SLC39A6 SLC40A1 SMARCA1 SNAI1 SNAI2 SORBS1 SPARC SRSF7 SST ST3GAL1 ST6GALNAC3 STX3 TAL1 TGFBI TMEM243 TMEM98 TMOD1 TMSB4X TNC TNNI1 TNNT2 TPM1 TPM4 TSPAN6 TUBB6 UAP1 UBR7 UGDH UROD USP11 VBP1 VWA5A WIPI1 ZAP70

Column: mmc3.xlsx-Hemato-endothelial_S1_EBs_d7-Unnamed_4
Caption: cluster based on the expression of key marker genes (adjusted p value < 0.05) (**Table S3**)  Table S3. scRNA-Seq Marker List for EBs d2, Related to Figure 4
Genes (314): ACTL6A ACTR1A ADGRL4 AFAP1L1 AKAP13 ANLN ANP32E ANTXR2 ARHGAP11A ARHGDIB ARL4A ARL6IP1 ARPC1B ARPC5 ASF1B ASH2L ASPM ATAD2 ATG4A AURKA AURKB BIN1 BIRC5 BLM BORA BRCA2 BRIP1 BTBD10 BTK BUB1 BUB1B BUB3 CALCRL CALM1 CAP1 CAPN2 CCNA2 CCNB1 CCNB2 CCNF CCRL2 CD34 CD40 CD47 CD69 CDC20 CDC25C CDC27 CDC37 CDC45 CDCA2 CDCA3 CDCA4 CDCA5 CDCA8 CDH13 CDH5 CDK1 CDKN3 CENPE CENPF CENPK CENPL CENPU CERS2 CIP2A CKAP2 CKAP2L CKAP5 CKS1B CKS2 CLEC1A CLIC1 CNRIP1 CNTRL COPS8 CORO1C COTL1 CPAP CPB1 CR1L CRHBP CRIP2 CRTAP CTNNB1 CTNNBL1 DAAM1 DARS2 DDIAS DDX39A DEPDC1 DEPDC1B DERA DLGAP5 DNAJC9 DTYMK DYRK4 DYSF ECSCR ECT2 EFNA1 EGFL7 ELF1 ELK3 ELMO1 ELOVL1 ERG ESAM ESCO2 ETS1 EZH2 F2R F2RL2 FANCD2 FANCI FAR2 FBXO5 FDPS FIRRM FKBP1A FLI1 FLT1 G2E3 GABPB1 GAS2L3 GGH GMFG GNAI1 GNG11 GPSM2 GTSE1 H2AZ1 H4C3 HADHB HAUS3 HHEX HJURP HLA-E HMGB2 HMGN2 HMMR HNRNPA2B1 HOPX HOXA9 HSPA1A HSPA1B HYAL2 ICAM2 IDH2 IER3IP1 IFI16 IFNGR1 IGFBP4 ITGA8 JAK1 JAM3 JPT1 KBTBD2 KIAA0586 KIF11 KIF15 KIF18A KIF20A KIF20B KIF22 KIF23 KIF2C KIF4A KIF5B KLF6 KNL1 KNSTRN KPNA2 LAPTM5 LBR LCORL LIMCH1 LPL LRRC40 MAD2L1 MEF2C MELK MIS18BP1 MKI67 MMRN1 MPP1 MSN MYCT1 MYL12A MYZAP NCAPD2 NCAPG NCAPH NDC80 NEDD1 NEK2 NEK3 NID1 NUF2 NUP107 NUSAP1 OBI1 PALM2AKAP2 PARPBP PBK PDE4B PECAM1 PIMREG PLK1 PLK2 PLK4 PPP2R3C PRC1 PRCP PROCR PSMD10 PSRC1 PTTG1 RAB11A RACGAP1 RAD21 RAD51 RAD51AP1 RAD54B RALA RALB RAMP2 RAP1B RAP1GDS1 RASGRP3 RB1 RBBP7 RDX RECK REEP4 RHAG RHNO1 RHOA RHOC RNASE1 RRM1 RRM2 S100A16 S1PR1 SACK1D SAE1 SAMSN1 SCLT1 SETX SGO1 SGO2 SHCBP1 SKA3 SLC18A1 SMAGP SMC1A SMC2 SMC4 SMTNL1 SOST SPAG5 SPC24 SPC25 SPDL1 SPIN4 SPOCK3 SPTAN1 SPTBN1 STIL STIP1 STMN1 SYNE2 TACC3 TBC1D4 TDP1 TEK TFPI TFPI2 THSD1 TIMP1 TIMP3 TK1 TM4SF1 TM4SF18 TMEM106C TMEM123 TNFAIP1 TOP2A TPM3 TPX2 TRIM59 TRIP13 TROAP TSC22D3 TSPAN13 TTK TUBA1A TUBA1B TUBA1C TUBB TUBB4B TUBB6 TYMS U2SURP UBC UBE2C UBE2T UBR7 VAMP5 VDAC3 VRK1 WASF1 ZEB2 ZWINT

Column: mmc3.xlsx-Hemato-endothelial_S2_EBs_d7-Unnamed_4
Caption: cluster based on the expression of key marker genes (adjusted p value < 0.05) (**Table S3**)  Table S3. scRNA-Seq Marker List for EBs d2, Related to Figure 4
Genes (496): A2M ABCA1 ACTB ACTR2 ADA ADAM15 ADCY4 ADD3 ADGRL4 ADORA2A ADRB3 AFAP1L1 AFF4 AKAP13 AKAP19 AMPD2 ANGPTL4 ANXA1 ANXA7 AP1B1 AP2S1 AP3M1 APLNR ARHGAP28 ARHGAP29 ARHGAP31 ARHGDIB ARHGEF12 ARL2BP ARL4A ARL4D ARL6IP5 ARMCX3 ARPC1B ARPC5 ARRDC3 ART4 ASB9 ATG4A ATP6V1B2 ATP9A B3GNT2 BCAP29 BCHE BCL6B BEX4 BGN BIN1 BIRC2 BLCAP BNIP3L BST2 BTBD10 BTG2 BZW2 CACUL1 CALCRL CALM1 CAPN2 CASTOR1 CAVIN1 CCRL2 CD109 CD34 CD40 CD47 CD63 CD79B CD82 CD93 CD99 CDC37 CDH13 CDH5 CDK17 CDKL1 CDS2 CEP170 CEPT1 CFL1 CFLAR CFP CGRRF1 CLEC14A CLEC1A CLIC1 CLK1 CMTM3 COL1A2 COL4A1 COL5A2 COLEC12 COMMD7 CORO1C COTL1 CPED1 CPM CPNE1 CPNE8 CREB5 CREM CRHBP CRIP2 CRTAP CRYBG3 CRYZL1 CSRP1 CTNNA1 CTNNB1 CTNNBL1 CTSB CTTNBP2NL CXCL2 CXCL3 CYP1A1 DAAM1 DAB2 DDAH2 DDIT4 DECR1 DEGS1 DEPP1 DERA DIPK1B DIPK2B DNAJC1 DNMT3A DOCK6 DRAM2 DUSP1 DYNC1LI2 DYNLT5 DYRK4 DYSF ECM1 ECSCR EDIL3 EFCAB14 EFNA1 EGFL7 EIF1 EIF2AK2 ELK3 ELMO1 ELOVL1 EMCN ENG ENTPD1 EPS15 ERG ESAM ETFA ETS1 ETS2 EXOC3L1 EXOC5 F2R F2RL2 FAM124B FAR2 FCGRT FCN3 FGD5 FHIP2A FHL3 FILIP1 FKBP1A FKBP9 FLI1 FLNB FLT1 FRMD4B FYTTD1 GABPB1 GAD1 GASK1B GCA GCC2 GDPD5 GIMAP4 GIMAP5 GJA4 GJA5 GLUL GMFG GNAI1 GNG11 GOLPH3 GPCPD1 GPX1 GSN GUK1 H2BC21 HAPLN1 HAPLN3 HERC1 HERPUD1 HHEX HIBCH HID1 HIF1A HLA-E HMBOX1 HOPX HSPB1 HYAL2 ICA1 ICAM1 ICAM2 ID1 IDH2 IER2 IFI16 IFITM3 IFNGR1 IGFBP4 IL32 IL6ST INKA1 INPP1 ISG15 ITGA5 ITGA9 ITGB1 ITM2B ITPRID2 ITSN2 JAK1 JAM3 JCAD JUN JUNB JUP KBTBD2 KDR KIFAP3 KLF10 KLF3 KLF6 KLF7 KLHL3 KRABD4 LAP3 LAPTM4B LAPTM5 LDB2 LGALS1 LGALS8 LIMCH1 LIMS1 LIPA LPAR6 LPL LRIG3 LRRC70 LUZP1 LXN MACF1 MAGED2 MAP1LC3B MAP4K2 MAP4K5 MAPK3 MARCKS MAST4 MBNL2 MECOM MEF2C MEIS1 MFNG MGAT1 MICAL2 MIDEAS MLKL MMRN1 MMRN2 MPP1 MRI1 MSN MTMR14 MTSS1 MYCT1 MYDGF MYL12A MYL12B MYL6 MYO1C MYO6 MYO7A MYZAP NAALAD2 NARF NAXE NCOA4 NECAP2 NEK3 NEMF NFKBIA NIPSNAP3A NOL4L NOS3 NOTCH4 NR4A1 NRP2 NT5E NUAK2 NUCB2 OIT3 OLFML3 OSTF1 OXR1 PALM2AKAP2 PAM PCDH12 PCMTD2 PDE4B PDLIM7 PEAK1 PECAM1 PHACTR2 PHLDA1 PI16 PIM3 PIP4K2A PKIG PLAGL1 PLAU PLEKHG1 PLK2 PLVAP PMP22 POLD4 PPFIBP1 PPM1F PPP1R15A PRCP PRICKLE1 PRKCB PRKCH PRMT2 PROCR PROS1 PSEN1 PSMD10 PSMD13 PSTPIP2 PTPRB PTPRE QPCT RAB11A RAB1A RAB30 RAB31 RAB4A RAB5A RALA RALB RAMP2 RAP1B RAPGEF5 RASGRP3 RCBTB2 RDX RESF1 RFK RGL1 RGS3 RGS5 RHOA RHOC RHOG RHOJ RIN2 RIPOR1 RIT1 RNASE1 ROBO1 RSRP1 RSU1 RUNX1T1 S100A10 S100A13 S100A16 S100A4 S100A6 S1PR1 SAMSN1 SASH1 SAT1 SCARB2 SCHIP1 SCN9A SDCBP SEC13 SELENOP SERPING1 SERPINH1 SETX SGK1 SH2D3C SH3BGRL SH3BP5 SHC1 SHISA5 SHKBP1 SKIL SLC16A1 SLC17A5 SLC20A1 SLC29A1 SLC38A2 SLC44A1 SLC48A1 SLC50A1 SLITRK6 SMTNL1 SNAP23 SNCA SNRK SNX14 SNX3 SOST SOX4 SOX7 SPTAN1 SPTBN1 SRGAP1 SRGAP2B SSBP2 STARD3NL STAT3 STAT5A STX12 SULT1A3 SULT1A4 SULT1C4 TACC1 TAGLN2 TAX1BP3 TBC1D15 TBC1D4 TBPL1 TCF25 TCIM TEK TFPI TGM2 THBD THSD1 TIE1 TIMP1 TIMP3 TJP1 TM4SF1 TM4SF18 TM6SF1 TMBIM1 TMEM123 TMEM204 TMEM205 TMEM219 TMSB10 TNFAIP1 TNFRSF1A TNFRSF1B TPM3 TPST2 TRIB3 TRIM38 TSC22D3 TSPAN13 TSPAN14 TSPAN15 TSPAN7 TUBA1A TXNIP UBE2L6 USHBP1 VAMP5 VIM VPS28 WASF1 WASHC4 WIPI1 WSB1 WWTR1 XPNPEP1 YES1 YJU2B ZEB1 ZEB2 ZFP36 ZFP36L1 ZNF451 ZNF467 ZNF521

Column: mmc3.xlsx-Mesodermal_S1_Dox_vs_Unt-Unnamed_6
Caption: cluster based on the expression of key marker genes (adjusted p value < 0.05) (**Table S3**)  Table S3. scRNA-Seq Marker List for EBs d2, Related to Figure 4
Genes (423): AARS1 ABLIM1 ACAA2 ACAT2 ACTC1 ADA2 ADI1 AFAP1L2 AIF1L AIMP1 AK4 ALDH2 ALDH6A1 ALDH7A1 ALPK2 ALPL ANXA2 ANXA5 APEX1 APLF APOBEC3C APOBEC3G APOC1 APOE ARG2 ARHGAP12 ARL3 ASS1 ATP2B1 ATP5MG ATP5PD AURKA BAG3 BAMBI BLVRA BMP4 BMP5 BMPER BORA BSCL2 BSG C1GALT1 CA14 CADM1 CALB2 CALM2 CALM3 CANX CAP2 CAPG CBR1 CBS CBX3 CCBE1 CCDC138 CCDC152 CCDC34 CCNB1 CCNB1IP1 CCNB2 CDCA2 CDCA3 CDH11 CDH2 CDH3 CDH6 CDK1 CDO1 CDX2 CELF1 CENPE CENPH CFC1 CKS2 CLNS1A CMTM6 CMTM7 CNDP2 CNTNAP2 COA1 COBLL1 COL2A1 COL6A1 COX11 COXFA4 CPSF3 CRABP1 CRABP2 CRIPTO CSE1L CTHRC1 CTSV CXADR CYB5A CYB5D1 CYP26A1 CYP27A1 DBF4 DDX46 DHCR24 DHCR7 DLGAP5 DLK1 DMKN DNAH2 DNAJC15 DSG2 DSP DST DSTN DUSP6 DYNC1I1 DYNC2I2 EBP EDNRB EFHC1 EIF4B ELOVL6 EMP2 ENAH ERI1 ERI2 EXOSC2 EXT2 EXTL2 FABP5 FAM89A FBLN1 FGF19 FKBP3 FOXH1 FREM1 FRZB FST FTH1 FUT8 FZD7 GAL GATA6 GCHFR GCSH GFPT2 GJA1 GLIPR2 GMFB GNAS GPATCH8 GPC3 GPR155 GPRC5C GPS1 GREB1L GTF3A GUCY1A1 GULP1 H2AZ1 H2AZ2 HAND1 HAS2 HEPH HHIPL2 HIBADH HMGN2 HNRNPH1 HOXA1 HOXB2 HOXB6 HSPE1 ID2 IDH1 IFT57 IL17RD INPP5B IPO5 ISCA2 ISL1 IVNS1ABP JADE1 KDM5B KEL KPNA2 KRT18 KRT19 KRT8 L1TD1 LANCL1 LDHA LDHB LEFTY2 LGI1 LGR4 LGR5 LHFPL2 LIPG LIX1 LMAN1 LPGAT1 LRRC49 LRRTM1 LSM5 LYPD6B MAD2L1 MAGED1 MAGED4B MAOA MAP1B MCCC1 MCOLN3 MDK MELK MEST METAP2 MFAP2 MFAP4 MGST1 MID1 MLLT11 MPC2 MRPL39 MRPL50 MRS2 MSH6 MSX2 MT-ATP6 MT-CO2 MT-CO3 MT-CYB MYL4 MYO1B NAE1 NASP NAV2 NCAPG NCBP2 NDNF NDUFA6 NELFCD NHERF1 NIPSNAP1 NLN NME4 NODAL NPC2 NPM1 NPY NREP NT5C3B NUDT10 NUDT11 NUSAP1 ODC1 OTX2 P2RY6 P3H2 PABIR2 PAICS PALLD PAMR1 PAPSS1 PAQR8 PARP2 PCLAF PCSK7 PDGFRA PDK1 PEBP1 PEG10 PERP PEX2 PFN2 PGA4 PGF PIAS3 PIP4K2C PJA1 PKM PKP2 PLEKHA5 PLK1 PLP1 PLSCR5 PNPLA4 POU5F1 PPA1 PPP1R17 PPP1R3C PPT1 PRDX2 PRDX6 PREPL PRSS8 PRTG PRXL2A PSAP PSAT1 PSMA2 PSMA3 PSPC1 PTBP2 PTCH1 PTMA PTPN13 PTPN2 PTPRZ1 PXYLP1 QPRT RAB3B RAB5IF RAD17 RAD50 RANBP1 RASL11B RCN2 RELN RGS13 RGS2 RGS4 RIPOR2 RNASEH2B RND3 RPA3 RPS2 RSPO3 SACK1D SALL1 SALL4 SCD SDC2 SELENOW SEMA3C SERINC5 SERPINB9 SET SFRP2 SH3RF2 SKP2 SLC25A1 SLC25A36 SLC2A1 SLC38A1 SLC40A1 SLC6A15 SLC7A3 SLIT2 SLPI SMC3 SNAI2 SNRNP25 SNRPD2 SNRPE SNRPN SOCS2 SPAG16 SPARC SPG11 SPINT2 SRSF10 ST3GAL6 ST6GALNAC5 STARD7 SVEP1 TAF9B TENM4 TERF1 TERF2IP TFRC TGIF1 TMEM106B TMEM141 TMEM14B TMEM14C TMEM183A TMEM185A TMEM60 TMEM88 TMOD1 TMSB15A TNC TNFRSF19 TNNT1 TOM1L1 TOMM7 TPBG TPGS2 TPM1 TRMT11 TSPAN6 TSTD1 TTK TUBB2A TUBB2B TWSG1 TXN UBLCP1 UBXN2B UCP2 UGDH UGP2 UGT3A2 UMAD1 UNC5C UNG URAD UTP25 VPS35 WDR12 WDR75 WLS WNT5A WNT5B WNT8A XBP1 ZFAND1 ZMYM2 ZNF146 ZNF20 ZNF397 ZNF433 ZNF611 ZNF627 ZNF721 ZNF738 ZRANB3

Column: mmc3.xlsx-Mesodermal_S2_Dox_vs_Unt-Unnamed_6
Caption: cluster based on the expression of key marker genes (adjusted p value < 0.05) (**Table S3**)  Table S3. scRNA-Seq Marker List for EBs d2, Related to Figure 4
Genes (243): ABCA8 ACTC1 ADSL AGPAT2 AHCYL1 AHSA1 ALCAM ANGPT2 ANXA5 ARF4 ARIH2 ARL1 ASH2L ASNSD1 ATAD1 ATIC ATP2B1 AXL B2M BAMBI BLCAP BNC2 BNIP3 CA2 CALD1 CALU CAP2 CBLB CCDC80 CCN1 CCNE2 CCT6A CD63 CD74 CEBPZ CGNL1 CHN1 CHORDC1 CIAO1 CNDP2 CNN3 COL1A1 COL1A2 COL3A1 COL4A6 COL6A3 COPB2 COPS6 CREG1 CRISPLD2 CST3 CTSK CXCL12 DENR DKK1 DNPEP DOK4 DPP3 ECD EDIL3 EGFL7 EHD3 EIF4EBP1 ENTPD3 ESYT1 ETV2 F2RL1 FBLN1 FBLN2 FEN1 FEZ1 FN1 FREM1 FSTL1 FUCA2 GCC2 GFPT2 GFRA3 GLA GNPDA1 GOLT1B HAPLN1 HAT1 HGF HIGD1A HSP90B1 HSPA5 HSPA8 HSPA9 HTR1E ID2 IDI1 IFITM1 IFITM2 IGFBP3 ILK ISOC1 ITGB1 ITM2C KDELR2 KDELR3 KDR KRT18 KRT8 LAMB2 LDHA LRPAP1 LUM MAGED1 MAPKAPK3 MATN2 MCM6 MCM7 MDK MFAP2 MFAP4 MGST3 MLX MOXD1 MSH6 MTCH1 MXRA8 MYC MYD88 MYL4 NASP NDFIP2 NHERF1 NID2 NKX2-5 NME4 NOLC1 NOP56 NOP58 NTRK2 NUDCD1 OCIAD2 OGN OLFM3 ORC6 OSTC P2RY1 P3H1 P4HA1 P4HA2 P4HB PAMR1 PAPSS1 PCOLCE PDIA3 PDIA4 PDIA6 PDPN PEMT PFKP PGA4 PGA5 PGAM1 PITX2 PLIN2 PLOD2 PLSCR1 PMF1 PNN POLR3D POSTN PPIB PPIC PRPF8 PTP4A1 PUS7 QDPR RAC1 RARS1 RCSD1 RFC2 RGS1 RGS16 RSPO2 S100A11 SBDS SCG3 SCGN SEC23B SEC24D SEC61A1 SERINC3 SIGLEC15 SIPA1L2 SLC1A5 SLC2A3 SLC31A1 SLC35B2 SLC39A2 SLC39A6 SLC7A3 SNAI1 SNAI2 SNX3 SNX9 SPARC SRSF7 SST ST3GAL1 ST6GALNAC3 STX3 SURF4 TAL1 TCF19 TFRC TGFBI THY1 TIPIN TMED1 TMEM135 TMEM14C TMEM200A TMEM243 TMEM98 TMOD1 TMSB4X TNC TNFRSF10C TNNI1 TNNT2 TPM1 TPM4 TRIM4 TSPAN6 TUB TUBB6 UAP1 UBL4A USP11 USP4 UTP14A VBP1 VPS41 WIPI1 XBP1 ZAP70 ZNF622 ZYG11B

Column: mmc3.xlsx-Hematoendothelial_S1_Dox_vs_Unt-Unnamed_6
Caption: cluster based on the expression of key marker genes (adjusted p value < 0.05) (**Table S3**)  Table S3. scRNA-Seq Marker List for EBs d2, Related to Figure 4
Genes (354): ACOT7 ACTL6A ACTR1A ACTR3 AFAP1L1 AKAP13 ALDH1A2 ANLN ANTXR2 ARHGAP11A ARHGDIB ARHGEF39 ARL4A ARL6IP1 ASF1B ASPM ATAD2 ATF6 ATG4A AUNIP AURKA AURKB BIRC5 BLM BORA BRCA1 BRIP1 BTK BUB1 BUB1B BUB3 CALCRL CALM1 CAND1 CAP1 CAPN2 CBX5 CCNA2 CCNB1 CCNB2 CCNF CCT5 CD34 CD40 CD47 CD69 CDC20 CDC25C CDC27 CDC37 CDC6 CDCA2 CDCA3 CDCA4 CDCA5 CDCA8 CDH13 CDH5 CDK1 CDKN3 CENPE CENPF CENPK CENPL CENPN CENPU CENPW CEP70 CERS2 CHEK2 CIP2A CKAP2 CKAP2L CKAP5 CKS1B CKS2 CLEC1A CLIC1 CLINT1 CNIH4 CNRIP1 CNTRL COLGALT1 COPS8 CORO1C COTL1 CPAP CPB1 CR1L CRIP2 CRMP1 CTNNBL1 DAAM1 DARS2 DAXX DAZAP2 DBF4 DCAF7 DCBLD1 DDIAS DDX39A DDX3X DEPDC1 DEPDC1B DHX15 DLGAP5 DNAJC9 DPYSL2 DTYMK ECSCR ECT2 EGFL7 ELAC2 ELF1 ELMO1 EPS15 ERCC6L ERG ESAM ESCO2 ETS1 EXO1 EZH2 F11R F2R FANCD2 FANCG FANCI FAR2 FBXO30 FBXO5 FDX1 FIRRM FKBP1A FLI1 FLT1 FOS G2E3 GABPB1 GAS2L3 GCN1 GDF3 GJA5 GLUL GMFG GNAI1 GNG11 GPSM2 GTSE1 H2AZ1 H4C3 HADHB HAUS3 HAUS6 HEXB HHEX HJURP HLA-E HMGB2 HMMR HOPX HOXA9 HSPA1B ICAM2 IDH2 IER2 IER3IP1 IFI16 INTS10 ITGA8 JAK1 JAM3 JPT1 KAT7 KBTBD2 KIAA0586 KIF11 KIF14 KIF15 KIF18A KIF20A KIF20B KIF22 KIF23 KIF2A KIF2C KIF4A KIF5B KLF6 KNL1 KNSTRN KPNA2 KPNB1 LAPTM5 LBR LCORL LIG1 LPL LRRC40 MAD2L1 MARCKS MCM2 MCM7 MCUB ME2 MEF2C MELK MIS18BP1 MKI67 MMS22L MPP1 MTCH1 MYL12A MYO7A MYZAP MZT1 NCAPD2 NCAPG NCAPG2 NCAPH NDC1 NDC80 NDUFA9 NEDD1 NEDD4 NEK2 NEK3 NUF2 NUP107 NUP35 NUP88 NUP93 NUSAP1 NXF3 OBI1 OIP5 PALM2AKAP2 PARP1 PARPBP PBK PDGFD PECAM1 PHGDH PIGK PIMREG PLEKHG1 PLK1 PLK4 POMP PPM1D PPP2R3C PRC1 PRCP PROCR PSMD1 PSMD10 PSRC1 PTTG1 RAB11A RACGAP1 RAD51 RAD51AP1 RALB RAMP2 RASGRP3 RB1 REEP4 RFWD3 RHAG RHEB RHNO1 RHOC RNASE1 RNF26 RPGR RRM1 RRM2 S100A10 S100A16 S1PR1 SACK1D SAE1 SAMSN1 SCLT1 SEC24B SETX SGO1 SGO2 SHCBP1 SKA2 SKA3 SLC18A1 SMAGP SMARCAL1 SMC1A SMC2 SMC4 SMTNL1 SPAG5 SPC24 SPC25 SPDL1 SPIN4 SPTAN1 SPTBN1 SRSF2 STIL STIP1 STMN1 SUPT16H SUV39H2 SYNE2 TACC3 TBC1D15 TCP1 TDP1 THOC5 THSD1 TIMP1 TIMP3 TK1 TM4SF18 TMEM106C TMEM123 TMPO TOP2A TPM3 TPX2 TRIM59 TRIP13 TROAP TSN TSPAN13 TTK TUBA1A TUBA1B TUBA1C TUBB TUBB4B TUBB6 TYMS UBC UBE2C UBE2T VAV3 VDAC3 VRK1 WASF1 XPNPEP1 ZFP1 ZGRF1 ZMYM1 ZNF331 ZWINT

Column: mmc3.xlsx-Hematoendothelial_S2_Dox_vs_Unt-Unnamed_6
Caption: cluster based on the expression of key marker genes (adjusted p value < 0.05) (**Table S3**)  Table S3. scRNA-Seq Marker List for EBs d2, Related to Figure 4
Genes (526): A2M ABCA1 ACAA1 ACADVL ACKR5 ACTB ACTR2 ADAM15 ADCY4 ADD3 ADGRL4 ADORA2A ADRB3 AFAP1L1 AFF4 AIP AKAP13 AKAP19 AMPD2 ANGPTL4 ANXA3 ANXA7 AP1B1 AP2S1 ARCN1 ARHGAP28 ARHGAP29 ARHGAP31 ARHGDIB ARHGEF12 ARL4A ARL4D ARL6IP5 ARMCX3 ARPC1B ARPC5 ARRDC3 ART4 ASB9 ATP6AP2 ATP6V1B2 ATXN7L3B B3GNT2 BCAP29 BCL6B BEX4 BFAR BGN BHLHE40 BIN1 BLCAP BNIP3L BST2 BTBD10 BTG2 BZW2 CACUL1 CALCRL CALM1 CAPN2 CAV1 CAVIN1 CAVIN2 CCDC85B CCND2 CCRL2 CD109 CD200 CD34 CD40 CD44 CD63 CD79B CD82 CD9 CD93 CD99 CDC37 CDH13 CDH5 CDK17 CDKL1 CDS2 CEP170 CEPT1 CFLAR CFP CGRRF1 CHURC1 CLEC14A CLEC1A CLIC1 CLK1 CLK3 CMTM3 COASY COLEC12 COMMD10 COMMD7 COPB1 CORO1B CORO1C COTL1 CPED1 CPNE1 CPNE8 CRBN CREB5 CRELD1 CREM CRIP2 CRMP1 CRTAP CRYBG3 CSRP1 CTNNA1 CTNNB1 CTNNBL1 CTSB CTTNBP2NL CUL2 CXCL2 CXCL3 CYBC1 CYP1A1 CYRIA DAB2 DDAH2 DDIT4 DEGS1 DEPP1 DERA DFFA DGKA DIPK2B DNAJC1 DOCK6 DRAM2 DUSP1 DYNLT5 DYRK4 DYSF ECM1 ECSCR EDIL3 EFCAB14 EFNA1 EGFL7 EIF1 ELK3 ELOVL1 EMC2 EMCN ENG ENTPD1 EOLA1 EPS15 ERG ESAM ESYT1 ETS1 ETS2 EXOC3L1 EXOC5 F11R F2R F2RL2 FAM124B FAR2 FCGRT FCN3 FER FES FHIP2A FHL3 FILIP1 FKBP1A FLI1 FLNB FLT1 FYTTD1 GAD1 GCA GDPD5 GIMAP4 GIMAP5 GJA4 GLUD1 GLUL GMFG GNA14 GNAI1 GNG11 GOLPH3 GPX1 GSDMD GSN GTF2I GUK1 H2BC21 HAPLN3 HDHD5 HERC1 HERPUD1 HHEX HIBCH HID1 HLA-E HMBOX1 HSPB1 HSPB8 HYAL2 ICA1 ICAM1 ICAM2 ID1 IER2 IER3IP1 IFI16 IFITM2 IFITM3 IGFBP4 IL32 IL6ST INKA1 IPO11 IRF9 ISG15 ITGA5 ITGA9 ITGB1 ITM2B ITPRID2 ITSN2 JAK1 JAM3 JCAD JUN JUNB JUP KBTBD2 KDR KIT KLC1 KLF10 KLF3 KLF6 KLF7 KLHDC8B KLHL3 LAP3 LAPTM4B LAPTM5 LDB2 LGALS8 LIMCH1 LIMS1 LIPA LPAR6 LPL LRIG3 LRRC70 LUZP1 MAGED2 MANSC1 MAP4K5 MAPK3 MARCKS MAST4 MBNL2 MECOM MEF2C MFNG MIDEAS MLKL MMRN1 MMRN2 MPP1 MRPS30 MSN MTCH1 MTMR14 MTSS1 MYCT1 MYDGF MYL12A MYL6 MYO1C MYO6 MYO7A MYZAP NAXE NCOA3 NCOA4 NECAP2 NFIB NFKBIA NIPSNAP3A NOL4L NOP53 NOS3 NOTCH4 NR4A1 NRP1 NRP2 NT5E OAS2 OIT3 OLFML3 OSTF1 PALM2AKAP2 PAM PAPSS2 PARP14 PCDH12 PCMTD2 PDCD6IP PDE4B PDLIM1 PDLIM7 PEAK1 PECAM1 PELO PHACTR2 PHLDA1 PI16 PI4KB PIM3 PIP4K2A PISD PKIG PLAU PLEKHG1 PLK2 PLS3 PLVAP PNISR PNP PNPLA8 PODXL POLD4 POLR3GL PPFIBP1 PPM1F PPP1R15A PPP4C PRCP PRDM1 PREX2 PRICKLE1 PRKCB PRKCH PRNP PROCR PROS1 PSMD10 PSMD13 PSTPIP2 PTPRB PTPRE QPCT RAB10 RAB11A RAB1A RAB31 RAB4A RAB5A RAB6A RALA RALB RAMP2 RAP1B RAPGEF5 RASGRP3 RBMS2 RDX RGL1 RGS3 RGS5 RHOA RHOC RHOG RIGI RIN2 RIOK3 RIPOR1 RIT1 RNASE1 RNF130 RNF181 RSRP1 RSU1 RUNX1T1 S100A10 S100A13 S100A16 S100A4 S100A6 S1PR1 SAMSN1 SCARB2 SCHIP1 SCN9A SEC13 SELENOP SERPING1 SERPINH1 SGK1 SH2D3C SH3BGRL SH3BGRL3 SH3BP5 SHC1 SHISA5 SHKBP1 SIDT2 SKIL SLC16A1 SLC17A5 SLC20A1 SLC27A3 SLC29A1 SLC35A5 SLC35G2 SLC38A2 SLC44A1 SLC48A1 SLC50A1 SLC7A7 SLITRK6 SMIM12 SMTNL1 SNAP23 SNCA SNRK SNX2 SNX3 SOST SOX4 SOX7 SPTAN1 SPTBN1 SPTLC2 SRGAP1 SRGAP2B SRI SSBP2 STAT3 STAT5A STX16 STXBP3 SULT1A3 SULT1A4 SYNGR2 TACC1 TAGLN2 TAX1BP3 TBC1D15 TBC1D4 TCEAL4 TCIM TCN2 TEK TFPI TGFBR3 TGM2 THBD THSD1 THY1 TIE1 TIMP1 TIMP3 TJP1 TJP2 TM4SF1 TM4SF18 TM6SF1 TMBIM1 TMEM123 TMEM204 TMEM205 TMEM87B TMSB10 TNFAIP1 TNFAIP2 TNFRSF1A TNFRSF1B TPM3 TPST2 TPT1 TRIB3 TRIM38 TRPC4AP TSC22D3 TSN TSPAN11 TSPAN13 TSPAN14 TSPAN15 TSPAN7 TUBA1A TXNIP UACA UBA6 UBE2L6 USHBP1 VAMP3 VAMP5 VAT1 VCP VPS36 WASF2 WASHC4 WDR1 WDR47 WSB1 XPNPEP1 YES1 YJU2B ZEB2 ZFP36 ZFP36L1 ZNF200 ZNF451 ZNF521 ZYX
